Paper: PMC2857381
Gene lists read by software from the paper's tables and supplementary files (Rummagene). Names were converted to human gene symbols, whatever the organism studied; row order is not kept.

Column: 1479-7364-4-2-79.pdf-10-PRKAA2
Genes (7): SNAI3, SPRY2, TF, TGFA, TNC, TNF, VEGFA

Column: 1479-7364-4-2-79.pdf-11-Unnamed_0
Genes (28): ADRA1B, ARNT2, ATP1A1, ATP1A2, CDH1, COPS5, CXCR4, EDN1, EDNRA, EGLN1, EGLN2, ELF2, IGFBP1, IGFBP2, IL1B, IL6, MDM2, MMP2, MTOR, NOS1, NOS2, NOTCH1, NRP1, NRP2, PIK3CA, PIK3CG, POLR2A, PRKAA1

Column: 1479-7364-4-2-79.nxml--Unnamed_0
Caption: The WGLRH test identified **4**  Summary of the significant core regions containing known genes in the Andean population for the WGLRH testKCNK2KIAA1026PEX14ERBB4INPP5DTMEM169CPNE4LDB2RBM47FCHO2F13A1KCNK5ADRA1AADAMTSL1PTPRDVAV2AK056561FAM107BGFRA1OLAHLDLRAD3PSMD13CHST11SLC4A8KCNK10PPP2R5CC17orf54MPRIPPTPRMGNA15RP5-1022P6.2ERG
Genes (36): ADRA1B, ARNT2, ATP1A1, ATP1A2, CDH1, COPS5, CXCR4, EDN1, EDNRA, EGLN1, EGLN2, ELF2, IGFBP1, IGFBP2, IL1B, IL6, MDM2, MMP2, MTOR, NOS1, NOS2, NOTCH1, NRP1, NRP2, PIK3CA, PIK3CG, POLR2A, PRKAA1, PRKAA2, SNAI3, SPRY2, TF, TGFA, TNC, TNF, VEGFA

Column: 1479-7364-4-2-79.nxml--Genes_in_core_region
Genes (28): ADAMTSL1, ADRA1A, CHST11, CPNE4, ERBB4, ERG, F13A1, FAM107B, FCHO2, GFRA1, GNA15, INPP5D, KCNK10, KCNK2, KCNK5, LDB2, LDLRAD3, MPRIP, OLAH, PEX14, PPP2R5C, PSMD13, PTPRD, PTPRM, RBM47, SLC4A8, TMEM169, VAV2
